Paper: PMC8144196
Source: Rummagene, which extracts columns of genes from supplementary tables. Genes are given as human symbols even where the study used another organism, and not in the table's order.

Column: 41598_2021_Article_90037.nxml--Gene
Caption: PHGFs and TIGFs cultured in **1**  Sequences of primers used for qPCR analysesIL6IL8IL1BCOX2mPGES1TLR2TLR4NOD1NOD2RPLP0ACTB
Genes (10): RPLP0, TLR2, MT-CO2, NOD1, NOD2, IL6, CXCL8, ACTB, IL1B, TLR4
